Paper: PMC11355016
Source: Rummagene, which extracts columns of genes from supplementary tables. Genes are given as human symbols even where the study used another organism, and not in the table's order.

Column: ijms-25-08825.nxml-Table_1-Gene_Symbol
Genes (19): SPP1, GBP5, CXCL10, HLA-DMB, C3, LY96, LILRA5, CCL20, CXCL8, HLA-DRB1, GPR183, MARCO, LILRA3, CD48, IL1RN, LAG3, CLEC7A, FCGR2A, GZMB
